Paper: PMC12611787 (part 4 of 14)
Source: Rummagene, which extracts columns of genes from supplementary tables. Genes are given as human symbols even where the study used another organism, and not in the table's order.

Column: 41587_2024_2512_MOESM4_ESM.xlsx-A4_drug_rest-external_gene_name
Genes (2476): A1BG, A2ML1, ABCA10, ABHD15, ABHD16B, ABHD17A, ABHD17B, ABHD17C, ABHD18, ACP7, ACR, ACRBP, ACTN2, ACTR1A, ACTRT2, ADAMDEC1, ADAMTS1, ADAMTS10, ADAMTS12, ADAMTS14, ADAMTS16, ADAMTS17, ADAMTS18, ADAMTS19, ADAMTS2, ADAMTS20, ADAMTS3, ADAMTS4, ADAMTS6, ADAMTS8, ADAMTSL1, ADAMTSL2, ADAMTSL3, ADAMTSL5, ADARB1, ADARB2, ADAT1, ADAT2, ADCK1, ADM, ADM2, ADPRHL1, ADRM1, AEN, AFF1, AFM, AGBL1, AGBL2, AGBL3, AGBL4, AGBL5, AGGF1, AGO2, AGR2, AGR3, AGRP, AGTPBP1, AIFM2, AIFM3, AIP, AIPL1, AKAP1, AKAP10, AKAP12, AKAP3, AKAP4, AKAP8, AKAP8L, AKAP9, AKR1B15, AKR1C1, AKR1C8, AKR7A2, AKR7A3, AKT1S1, ALB, ALKAL1, ALKAL2, ALKBH1, ALKBH4, ALKBH5, ALKBH6, ALKBH7, ALPK1, ALPK2, ALPK3, ALS2, AMBN, AMELY, AMH, AMN1, AMOTL1, AMTN, AMZ1, AMZ2, ANGEL1, ANGEL2, ANGPT4, ANGPTL5, ANGPTL6, ANGPTL7, ANGPTL8, ANKRD60, ANKRD9, ANOS1, ANXA11, AOPEP, APEX2, APLN, APOA2, APOA5, APOBEC3A, APOBEC3G, APOC1, APOC2, APOC3, APOC4, APOE, APOF, APOL1, APOL2, APOM, APOO, APTX, ARB2A, ARHGEF10, ARHGEF6, ARHGEF7, ARL10, ARL6IP5, ARMCX5, ARNT2, ARSD, ARSH, ART5, ARTN, ASCC2, ASH2L, ASIP, ASPHD1, ASPHD2, ASTL, ATAD1, ATAD3A, ATL2, ATL3, ATP23, ATXN3, ATXN7L1, ATXN7L2, AVP, AZIN1, AZU1, BAIAP2L1, BAK1, BAX, BCCIP, BCDIN3D, BCL2L13, BCL2L15, BCL2L2-PABPN1, BCL7A, BCS1L, BICD1, BIK, BIN1, BIN3, BKGD, BLMH, BMP15, BMP4, BMP5, BMP6, BMP7, BMP8A, BMP8B, BMPER, BNIPL, BOLA1, BOLA3, BPIFA1, BPIFA2, BPIFA3, BPIFB1, BPIFB2, BPIFB3, BPIFB4, BPIFB6, BPIFC, BRD7, BRINP3, BTNL8, BUB1, BUB1B, C15orf61, C16orf89, C17orf67, C18orf54, C1QB, C1QC, C1QL1, C1QL2, C1QL3, C1QL4, C1QTNF1, C1QTNF12, C1QTNF3, C1QTNF4, C1QTNF5, C1QTNF6, C1QTNF7, C1QTNF8, C1QTNF9, C1QTNF9B, C1RL, C1orf56, C2, C21orf91, C2CD2, C2orf66, C2orf69, C5orf46, C6, C6orf15, C6orf58, C7, C8A, C8B, C9, CACFD1, CALM2, CALM3, CAMK1, CAMK2N2, CAPN11, CAPN12, CAPN13, CAPN14, CAPN15, CAPN2, CAPN6, CAPN8, CAPN9, CAPRIN1, CAPRIN2, CAPZA1, CAPZA2, CARD14, CARD16, CARD18, CARD8, CASP10, CASP12, CASP14, CASP2, CASP4, CASP5, CASP6, CASP9, CASQ2, CAVIN3, CBLIF, CBLN1, CBLN2, CBLN3, CBLN4, CCAR1, CCBE1, CCDC134, CCDC3, CCDC50, CCDC70, CCER2, CCK, CCL1, CCL13, CCL14, CCL16, CCL17, CCL18, CCL19, CCL20, CCL21, CCL22, CCL23, CCL24, CCL25, CCL26, CCL27, CCL3L1, CCL4, CCL4L2, CCN1, CCN3, CCN4, CCN5, CCN6, CCNG1, CCNG2, CCNH, CCNJ, CCNK, CCNL2, CCNQ, CCT7, CCT8, CD5L, CD99, CDC14A, CDC14B, CDC14C, CDC25A, CDC37L1, CDC42BPA, CDC42BPG, CDC7, CDC73, CDCP2, CDK10, CDK11A, CDK11B, CDK12, CDK14, CDK17, CDK18, CDK20, CDK3, CDKAL1, CDKL1, CDKL3, CDKL4, CDKN1B, CDKN1C, CDKN2B, CDKN2C, CDKN2D, CDKN3, CDNF, CEACAM16, CEBPB, CECR2, CELA2B, CELA3A, CELA3B, CEMIP, CEP41, CER1, CERT1, CES4A, CETN1, CETN2, CETN3, CETP, CFHR1, CFHR2, CFHR3, CFHR4, CFHR5, CFI, CFLAR, CFP, CGA, CGAS, CGB2, CGB3, CGB5, CGB7, CGB8, CGREF1, CHAD, CHADL, CHGB, CHI3L2, CHRD, CHRDL2, CHST5, CIITA, CILP, CILP2, CINP, CISD1, CKAP5, CKLF, CKS2, CLASP1, CLCF1, CLCNKA, CLEC10A, CLEC11A, CLEC18B, CLEC3A, CLEC3B, CLEC4C, CLNS1A, CLP1, CLPSL2, CLUL1, CMTR1, CMTR2, CMYA5, CNIH1, CNIH2, CNKSR3, CNMD, CNNM1, CNOT6L, CNOT7, CNOT8, CNPY4, CNTD1, CNTF, COCH, COL10A1, COL11A2, COL15A1, COL17A1, COL19A1, COL20A1, COL21A1, COL22A1, COL24A1, COL25A1, COL27A1, COL28A1, COL4A1, COL4A2, COL4A3, COL4A4, COL4A5, COL4A6, COL8A1, COL8A2, COL9A1, COL9A2, COL9A3, COLEC10, COLEC11, COLQ, COMMD3, COPA, CORT, COXFA4L3, CPA4, CPA5, CPA6, CPAMD8, CPAP, CPN1, CPN2, CPNE3, CPNE4, CPO, CPPED1, CPSF3, CPXM2, CR1L, CRACR2A, CRACR2B, CRADD, CREG2, CRHBP, CRIPT, CRISP1, CRISP2, CRISP3, CRISPLD1, CRISPLD2, CRKL, CRTAC1, CRYGA, CRYGB, CRYGC, CRYGD, CSE1L, CSF3, CSH1, CSH2, CSHL1, CSN1S1, CSN2, CSN3, CSNK1A1L, CSNK1E, CST1, CST11, CST2, CST3, CST4, CST5, CST6, CST7, CST9, CST9L, CSTA, CSTB, CSTL1, CTDP1, CTDSP2, CTDSPL, CTDSPL2, CTF1, CTHRC1, CTNND2, CTRB1, CTRC, CTRL, CTSO, CTSW, CTU1, CUEDC1, CWC27, CXCL1, CXCL11, CXCL13, CXCL14, CXCL17, CXCL5, CXCL6, CXCL8, CYP27C1, CYP2A13, CYP2A7, CYP4A22, CYP4F11, CYP4F12, CYP4Z1, CYTL1, DAND5, DBF4, DBR1, DCAKD, DCD, DCLK2, DCLRE1B, DCLRE1C, DCP1A, DCP1B, DCP2, DCTN1, DCX, DDI1, DDI2, DDIT4, DDX1, DDX3X, DDX5, DEAF1, DEFA1, DEFA1B, DEFA3, DEFA4, DEFA5, DEFA6, DEFB1, DEFB103A, DEFB103B, DEFB104B, DEFB105B, DEFB106B, DEFB107B, DEFB113, DEFB114, DEFB130B, DEFB136, DEFB4A, DES, DESI1, DESI2, DFFB, DGCR6, DGCR6L, DHH, DHRS12, DIAPH2, DICER1, DIMT1, DIPK2A, DIPK2B, DIS3, DIS3L, DKK2, DKK4, DKKL1, DLG2, DMBT1, DMKN, DMP1, DNAH11, DNAH2, DNAH5, DNAH7, DNAH9, DNAI1, DNAJA3, DNAJB11, DNAJB9, DNAJC10, DNAJC30, DNAJC6, DNASE1, DNASE1L2, DNASE1L3, DNASE2B, DNM1, DNM3, DOCK11, DOHH, DOK1, DOK2, DPH1, DPH6, DPP3, DPP8, DPT, DPY19L1, DPY19L2, DPY19L3, DRAXIN, DRG2, DROSHA, DSPP, DST, DTD2, DUS1L, DUS2, DUS3L, DUS4L, DUSP1, DUSP10, DUSP11, DUSP12, DUSP14, DUSP15, DUSP16, DUSP18, DUSP19, DUSP2, DUSP21, DUSP22, DUSP26, DUSP28, DUSP29, DUSP3, DUSP4, DUSP5, DUSP7, DUSP8, DUSP9, DXO, DYNC1H1, DYNC1LI1, DYRK3, DYRK4, DZANK1, E2F1, EBI3, ECM2, ECRG4, EDDM3A, EDDM3B, EDIL3, EDN2, EDN3, EEF1AKMT1, EEF1AKMT3, EEPD1, EFEMP2, EFTUD2, EGFL6, EGFL8, EGFLAM, EIF2AK1, EIF2AK2, EIF4A1, EIF4EBP2, EIF4ENIF1, EIF4H, ELAC1, ELAC2, ELAVL1, ELP1, EMC10, EME1, EME2, EMILIN3, ENAM, ENDOD1, ENDOG, ENDOU, ENDOV, ENHO, EPB41, EPN3, EPPIN-WFDC6, EPS8L3, EPYC, ERAL1, ERCC5, ERFE, ERG, ERI2, ERI3, ESM1, ESPL1, EVI5L, EXD2, EXO1, EXO5, EXOG, EXOSC10, EYA2, EYA3, EYA4, EYS, F13B, FAAH2, FAAP20, FADS6, FAM131A, FAM180A, FAM20A, FAM20C, FAM24A, FAM3A, FAM3B, FAM3C, FAM3D, FAN1, FANCD2, FANCI, FASTK, FASTKD1, FASTKD2, FASTKD3, FASTKD4, FASTKD5, FAU, FBL, FBLN1, FBLN5, FBLN7, FBN3, FCGBP, FCGR2C, FCMR, FCN2, FCN3, FCRLA, FCRLB, FDCSP, FEN1, FETUB, FGF12, FGF13, FGF19, FGF20, FGF21, FGF23, FGF3, FGF5, FGF6, FGF7, FGF9, FGFBP2, FGFBP3, FGGY, FGL1, FIBIN, FIGN, FIGNL1, FJX1, FKBP11, FKBP15, FKBP1C, FKBP2, FKBP3, FKBP6, FKBP8, FKBPL, FLG, FNDC1, FNDC7, FNTB, FOLR3, FREM1, FREM3, FREY1, FRZB, FSD1L, FSD2, FSHB, FSTL3, FSTL4, FSTL5, FTO, FTSJ1, FUOM, FXYD1, FXYD3, FXYD4, FXYD5, FXYD6, FXYD7, G3BP1, GAB1, GAL, GALP, GAS6, GASK1A, GAST, GATD1, GCG, GDAP1, GDF1, GDF10, GDF11, GDF2, GDF5, GDF6, GDF7, GDF9, GDPGP1, GEN1, GFM1, GFM2, GGTLC1, GGTLC2, GGTLC3, GH1, GH2, GHRH, GID8, GIMAP4, GIP, GIT2, GKAP1, GKN1, GKN2, GLIPR1L1, GLYATL3, GNAT2, GNB3, GNLY, GNRH1, GNRH2, GPCPD1, GPHA2, GPHB5, GPKOW, GPR15LG, GREM2, GRIP1, GRK5, GRK6, GRK7, GRP, GSTA1, GSTA2, GSTA3, GSTA4, GSTM5, GSTP1, GSTT2B, GTF2F1, GTF2F2, GTPBP1, GTPBP4, GUCA2A, GUCA2B, GUF1, GYPB, GYPE, GZMB, GZMK, GZMM, H3-3A, H3-3B, H3C1, H3C10, H3C11, H3C12, H3C13, H3C14, H3C15, H3C2, H3C4, H3C6, H4C1, H4C11, H4C12, H4C13, H4C14, H4C15, H4C16, H4C2, H4C3, H4C4, H4C5, H4C6, H4C8, H4C9, HABP2, HABP4, HAPLN1, HAPLN2, HAPLN3, HAPLN4, HARBI1, HDGF, HEBP1, HECTD4, HELB, HELZ2, HEMK2, HENMT1, HERPUD1, HGFAC, HHAT, HHATL, HHIPL1, HHIPL2, HHLA1, HIGD1A, HIGD2A, HINT2, HINT3, HLA-G, HMCES, HMGB2, HMSD, HNRNPA1, HNRNPUL1, HNRNPUL2, HPR, HRC, HRNR, HSD11B1L, HSF1, HSPA1A, HSPA1B, HSPA9, HSPB3, HSPH1, HTATIP2, HTN1, HTN3, HTRA1, HTRA3, HTRA4, HUNK, HUS1, HYPK, IBA57, IBSP, IFIT1, IFIT1B, IFITM1, IFNA1, IFNA10, IFNA14, IFNA17, IFNA2, IFNA21, IFNA5, IFNA6, IFNA7, IFNA8, IFNE, IFNK, IFNL1, IFNL2, IFNL3, IFNW1, IFT122, IGFALS, IGFBP1, IGFBP2, IGFBP4, IGFBP5, IGFBP6, IGFBPL1, IGFL1, IGFL3, IGIP, IK, IL11, IL12A, IL16, IL17B, IL17C, IL18BP, IL19, IL1RN, IL20, IL21, IL22RA2, IL24, IL25, IL26, IL27, IL31, IL32, IL34, IL36A, IL36B, IL36G, IL36RN, IL37, IL38, IL40, IL7, ILK, ILKAP, IMMP1L, IMPACT, IMPG1, INHA, INHBB, INHBC, INS-IGF2, INSL3, INSL4, INSL5, INSL6, INTS11, IPO11, IPO13, IPO4, IPO5, IPO7, IPO8, IPO9, IQUB, IRAG2, IRAK1BP1, IRAK2, IRF2BP1, IRF2BP2, IRS2, ISG15, ISM1, ISM2, ITFG2, ITGBL1, ITIH1, ITIH3, ITIH4, ITIH6, ITLN2, IZUMO4, JCHAIN, JOSD1, KATNA1, KATNAL1, KATNAL2, KAZALD1, KCNH1, KCNIP1, KCNIP2, KCNIP4, KCP, KDM4D, KDM4E, KERA, KIAA1191, KIF12, KIF1B, KIF20B, KIF23, KIF27, KIF2A, KIF4A, KIF6, KIF9, KIFC1, KIFC2, KIR2DL1, KIR2DL4, KIR3DL2, KIR3DL3, KISS1, KLF4, KLF5, KLK10, KLK11, KLK12, KLK13, KLK14, KLK15, KLK2, KLK3, KLK4, KLK5, KLK8, KLK9, KNDC1, KPNA2, KPNB1, KRT6A, KRTDAP, KSR2, KY, L3HYPDH, LACTB2, LAD1, LAIR2, LAMB4, LAPTM4A, LCN1, LCN10, LCN12, LCN6, LCN8, LEAP2, LECT2, LEFTY1, LEFTY2, LENG9, LETMD1, LGALS12, LGALS4, LGALS7, LGALS7B, LGI1, LGI3, LGI4, LHB, LIG4, LILRA2, LILRA4, LILRA6, LIPJ, LLGL2, LMAN1, LMCD1, LMLN, LOC102724197, LONP1, LONP2, LOXL1, LOXL3, LPA, LRBA, LRCH1, LRCH3, LRCH4, LRG1, LRGUK, LRRC17, LRRC26, LRRC55, LRRC59, LRRC63, LRRC8D, LRRC8E, LRRK1, LTBP2, LUZP2, LXN, LY86, LYG2, LYPD6, LYZL1, LYZL2, MAGEA1, MAGEA3, MAGEC1, MAGEC2, MAMDC2, MANF, MAP3K14, MAP3K20, MAP3K21, MAP7D3, MAPK4, MAPK6, MAPK8IP2, MAPK8IP3, MAPKAPK5, MAPKBP1, MAS1L, MAST2, MAST3, MAST4, MATN1, MATN2, MATN3, MATN4, MBLAC1, MBLAC2, MCFD2, MCM3AP, MCM8, MCM9, MCTS1, MDK, MDP1, MED20, MEGF6, MEIOB, MEPCE, MEPE, MEST, METAP1D, METRN, METRNL, METTL1, METTL14, METTL15, METTL16, METTL17, METTL18, METTL21A, METTL21C, METTL22, METTL23, METTL24, METTL25, METTL4, METTL5, MFAP1, MFAP2, MFHAS1, MGME1, MGP, MIA, MICU1, MICU3, MIDN, MINDY1, MINDY2, MIPEP, MISO1, MITF, MKLN1, MLANA, MLF1, MLH1, MLH3, MLN, MLX, MMRN2, MOB1B, MOB3B, MOB3C, MOK, MORC1, MORC2, MORC3, MORC4, MOS, MOV10, MPG, MPP2, MPP3, MPPED1, MPPED2, MRM1, MRM3, MRPL44, MRPL58, MRPS30, MRS2, MSMB, MSMP, MST1, MTMR10, MTMR11, MTMR12, MTPAP, MUC20, MUC5B, MUC6, MUC7, MUCL1, MUS81, MUTYH, MX1, MYB, MYBPC3, MYCBP, MYDGF, MYL3, MYO3A, MYO3B, MYOC, MZB1, N4BP2, NAA11, NACA, NACAD, NAIP, NAPSA, NASP, NAXE, NBL1, NCCRP1, NCF2, NCK2, NCOA3, NDFIP1, NDNF, NDOR1, NDRG2, NDUFAF6, NEB, NEDD9, NEFL, NEIL2, NEIL3, NEK1, NEK10, NEK3, NEK4, NEK5, NEK6, NEK7, NEK8, NEK9, NELL2, NENF, NEURL3, NFAT5, NFATC1, NFATC2, NFATC3, NFATC4, NFKBIB, NGLY1, NGRN, NHERF1, NHERF2, NHERF4, NHLRC3, NIF3L1, NIM1K, NIPA2, NLK, NLN, NLRC5, NLRP3, NMB, NME8, NME9, NMS, NMU, NOAZFP, NOC3L, NOG, NOL9, NOTCH2NLA, NOTUM, NOX5, NOXRED1, NPAS1, NPAS2, NPAS3, NPB, NPBWR2, NPEPL1, NPFF, NPHP1, NPHS2, NPLOC4, NPM1, NPNT, NPPC, NPS, NPVF, NPW, NR0B2, NR1D1, NR1D2, NR2C1, NR2E1, NR2E3, NR2F1, NR2F6, NR4A1, NR4A2, NR4A3, NR5A2, NR6A1, NRG3, NRK, NRTN, NTHL1, NTN5, NTS, NUBP2, NUBPL, NUCB2, NUCKS1, NUDC, NUGGC, NVL, NXF1, NXN, NXNL2, NXPE1, NXPE3, NXPE4, NXPH1, NXPH2, NXPH3, NYX, OBP2A, OBP2B, OBSCN, OC90, OCLN, ODAD2, ODAM, ODAPH, OGA, OGFR, OGG1, OIT3, OLFM3, OLFM4, OLFML1, OMD, OOSP2, OPA1, OPHN1, OPN1MW, OPN1MW2, OPRPN, OPTC, OR10D3, OR10H1, OR10J1, OR10J5, OR10S1, OR10T2, OR11G2, OR13C8, OR13F1, OR13G1, OR1D2, OR2A1, OR2AK2, OR2L13, OR2T2, OR2T27, OR2T3, OR2T4, OR2T5, OR2V1, OR4C46, OR4F16, OR4F29, OR4F5, OR4F6, OR4M2, OR4N4, OR4N5, OR51B5, OR51D1, OR51I2, OR51M1, OR52K1, OR52L1, OR56A3, OR56A4, OR5AC2, OR5D14, OR5D18, OR5K4, OR5W2, OR6A2, OR6C6, OR6C70, OR6C75, OR6C76, OR6K2, OR6M1, OR6N1, OR6N2, OR6P1, OR7A17, OR8A1, OR8B2, OR8B8, OR9Q1, OR9Q2, ORM2, OSBPL5, OSER1, OSGEP, OSGEPL1, OSM, OSR1, OSTN, OTOF, OTOG, OTOL1, OTOR, OTOS, OVCH1, OVCH2, OVGP1, OXNAD1, OXSR1, PALD1, PALMD, PAMR1, PAN3, PAPLN, PAPOLB, PAPOLG, PAPPA, PAPPA2, PARL, PARN, PARP10, PARP12, PARP15, PARP16, PARP4, PARP6, PARP8, PARP9, PATE1, PATE2, PATE3, PATE4, PAX8, PBK, PBLD, PCED1B, PCF11, PCMTD1, PCMTD2, PCNT, PCOLCE, PCOLCE2, PCSK1, PCSK1N, PDAP1, PDCD2, PDCD2L, PDCL, PDE11A, PDGFRL, PDIA2, PDIA5, PDIA6, PDIK1L, PDILT, PDPR, PDYN, PDZD11, PDZD2, PDZK1, PEAK1, PEBP1, PEBP4, PELI3, PENK, PEPD, PER1, PER2, PER3, PEX7, PF4, PF4V1, PFN4, PGA3, PGA5, PGBD1, PGC, PGGHG, PGLYRP1, PGLYRP4, PGPEP1, PGPEP1L, PHACTR3, PHLPP1, PHLPP2, PI15, PI3, PIDD1, PIF1, PIN4, PINLYP, PIP, PIR, PITRM1, PKDCC, PKIB, PKIG, PKN3, PKP1, PLAAT5, PLAC1, PLEC, PLEK, PLGLB1, PLGLB2, PLS1, PLS3, PLSCR2, PLSCR3, PM20D1, PM20D2, PMCH, PMPCA, PMPCB, PMS1, PMS2, PNCK, PNKD, PNKP, PNN, PNOC, PODN, PODNL1, POLH, POLI, POLL, POLM, POLN, POLQ, POLRMT, POMP, POP1, POP4, POP5, POTEI, PPEF1, PPEF2, PPFIA1, PPFIA3, PPIAL4C, PPIAL4D, PPIAL4G, PPIE, PPIL1, PPIL3, PPIL4, PPIL6, PPM1A, PPM1B, PPM1E, PPM1F, PPM1G, PPM1H, PPM1J, PPM1K, PPM1M, PPM1N, PPP1CB, PPP1R11, PPP1R12A, PPP1R12B, PPP1R13B, PPP1R13L, PPP1R14A, PPP1R14B, PPP1R14D, PPP1R15A, PPP1R15B, PPP1R1A, PPP1R1B, PPP1R2, PPP1R3B, PPP1R3C, PPP1R7, PPP1R8, PPP1R9A, PPP2R1B, PPP2R2B, PPP2R2C, PPP2R2D, PPP2R3A, PPP2R3B, PPP2R5A, PPP2R5B, PPP2R5D, PPP2R5E, PPP3CB, PPP3CC, PPP4C, PPP4R1, PPP4R2, PPP4R3A, PPP6C, PPP6R3, PPTC7, PPWD1, PPY, PRADC1, PRAG1, PRAME, PRAP1, PRB2, PRB3, PRB4, PRC1, PREPL, PRG3, PRH1, PRH2, PRICKLE3, PRICKLE4, PRIMPOL, PRKACG, PRKRA, PRL, PRLH, PROCA1, PROK1, PROK2, PRR27, PRR29, PRR4, PRSS12, PRSS16, PRSS2, PRSS22, PRSS27, PRSS33, PRSS36, PRSS37, PRSS38, PRSS48, PRSS50, PRSS53, PRSS54, PRSS56, PRSS57, PRSS58, PRTFDC1, PSAPL1, PSG1, PSG2, PSKH1, PSKH2, PSMC1, PSMC2, PSMD3, PSME3, PSMF1, PSMG3, PSORS1C2, PSPN, PSTK, PTAR1, PTH2, PTMS, PTP4A1, PTP4A2, PTP4A3, PTPA, PTPDC1, PTPMT1, PTPN12, PTPN13, PTPN14, PTPN18, PTPN20, PTPN21, PTPN23, PTPN3, PTPN9, PTRH1, PTRH2, PTRHD1, PTX3, PTX4, PUDP, PUS1, PUS10, PUS3, PUS7, PUS7L, PUSL1, PXDNL, PXN, PXYLP1, PYDC1, PYROXD2, PYY, PZP, QPCTL, QRFP, QTRT1, QTRT2, R3HDML, RAB32, RABGAP1, RAD1, RAD17, RAD21, RAD50, RAD51AP1, RAD51D, RAD9A, RAD9B, RANBP1, RANBP10, RANBP17, RARRES2, RASA1, RASGRP3, RASSF1, RASSF2, RASSF5, RB1, RBBP8, RBBP9, RBM10, RBM44, RBM5, RBM6, RBMX, RBP4, REEP1, REEP3, REEP4, REEP6, REG1B, REG3A, REG3G, REG4, REL, RELB, RELN, RESP18, RETN, RETNLB, REV1, REXO1, REXO2, REXO4, REXO5, RFC1, RFPL1, RFPL2, RFPL3, RFPL4A, RGS12, RGS2, RGS4, RHCE, RHOT2, RIPK3, RLN1, RLN2, RLN3, RNASE10, RNASE11, RNASE12, RNASE13, RNASE2, RNASE3, RNASE6, RNASE7, RNASE8, RNASE9, RNASEH1, RNASEH2A, RNASEK, RNASEL, RNASET2, RNF225, RNGTT, RNH1, RNLS, RNMT, RNPEPL1, ROPN1L, RP1, RPAP2, RPGR, RPP21, RPP30, RPP38, RPP40, RPS27, RPS6KB2, RPS6KC1, RPS6KL1, RPTN, RRBP1, RRP8, RS1, RSAD1, RSKR, RSPH1, RSPO1, RSPO3, RSPO4, RTBDN, RTCA, RTF2, RTN3, RTN4IP1, RWDD1, RWDD2A, RWDD2B, RWDD4, RYBP, S100A12, S100A16, S100A7, SAA1, SAA2, SAA4, SACS, SAMD1, SAMHD1, SAMTOR, SARAF, SARM1, SAV1, SBF1, SBK1, SBK2, SBK3, SBSN, SBSPON, SCD5, SCG2, SCG3, SCG5, SCGB1C1, SCGB1C2, SCGB1D1, SCGB1D2, SCGB1D4, SCGB2A1, SCGB2A2, SCGB3A1, SCGB3A2, SCGN, SCLT1, SCNM1, SCRG1, SCRN1, SCRN2, SCRN3, SCT, SCYL3, SDCBP, SDHAF4, SDR42E2, SEC16B, SELENOP, SELENOS, SEMA3B, SEMA3D, SEMA3E, SEMA3F, SEMA3G, SEMG1, SEMG2, SEPTIN10, SEPTIN11, SEPTIN3, SEPTIN4, SEPTIN8, SERHL2, SERPINA10, SERPINA11, SERPINA12, SERPINA2, SERPINA4, SERPINA9, SERPINB1, SERPINB10, SERPINB11, SERPINB12, SERPINB13, SERPINB7, SERPINB8, SERPINB9, SERPINE3, SERPINI2, SETX, SF3A1, SFN, SFRP2, SFRP5, SFTA2, SFTPA2, SFTPB, SFTPC, SH2D1A, SH2D1B, SHC1, SHISA2, SIK1, SIM1, SIM2, SLA, SLC22A10, SLC22A24, SLC22A31, SLC25A10, SLC2A11, SLC35F6, SLC47A2, SLC68A1, SLC71A2, SLC7A6OS, SLC9C2, SLPI, SLURP1, SLX1A, SMC3, SMCHD1, SMG1, SMOC1, SMOC2, SMR3A, SMR3B, SMUG1, SNCG, SNED1, SNRK, SNRNP25, SNUPN, SNX25, SOD2, SOFU1, SP1, SPACA3, SPACA5, SPACA5B, SPACA7, SPAG11A, SPAG11B, SPAG6, SPARCL1, SPAST, SPATA20, SPATA6, SPEG, SPINK1, SPINK13, SPINK14, SPINK2, SPINK4, SPINK5, SPINK7, SPINK8, SPINK9, SPINT1, SPINT3, SPINT4, SPMIP8, SPOCK1, SPOCK3, SPON2, SPP2, SPRTN, SPRYD3, SPRYD4, SPRYD7, SPTB, SPX, SRGN, SSC4D, SSC5D, SSH2, SSH3, SSR4, SSRP1, SSU72, SSUH2, STAT5A, STAT6, STATH, STC1, STC2, STEAP2, STEAP3, STIM2, STK11IP, STK17A, STK31, STK32A, STK32B, STK32C, STK36, STK38, STK38L, STK39, STK40, STKLD1, STMN1, STMP1, STOML2, STRADA, STRADB, STRAP, STX5, STYX, STYXL1, SUFU, SUGCT, SULT1A2, SULT1A3, SUPT16H, SURF1, SYNJ2BP, SYT15, SYT16, SYT6, TAB1, TAC1, TAC3, TAC4, TACC1, TACC2, TACC3, TAF10, TAF15, TAF1L, TAFA1, TAFA3, TAFA4, TAFA5, TAMM41, TANK, TAPBP, TARBP1, TARS3, TAS2R19, TAS2R20, TAS2R30, TAS2R31, TAS2R42, TAS2R43, TAS2R46, TAS2R5, TAS2R50, TAS2R8, TAS2R9, TASP1, TATDN2, TATDN3, TBC1D2, TBC1D23, TBC1D32, TBCEL, TBCK, TBKBP1, TBXT, TCN1, TCOF1, TDP2, TDRD7, TENT2, TENT4A, TENT4B, TESK2, TEX13A, TEX14, TFB1M, TFB2M, TFF1, TFF3, TG, TGFBI, TGM1, TGM4, TGM5, TGM6, TGM7, TGS1, THBS4, THG1L, THOP1, THUMPD2, TIMELESS, TIMM50, TIMM8A, TIMP4, TINAG, TINAGL1, TIPARP, TIPE1, TLK1, TMC2, TMC3, TMC4, TMC5, TMC8, TMED1, TMED10, TMEM183A, TMEM38A, TMEM38B, TMPPE, TMSB4X, TMSB4Y, TMX1, TNFAIP2, TNFAIP6, TNFAIP8, TNFRSF6B, TNFSF13, TNNI3K, TNNT1, TNNT2, TNPO2, TNRC6C, TNS2, TNS3, TNS4, TOB1, TOB2, TOGARAM1, TOM1L2, TOMM40L, TOP3A, TOP3B, TOR1A, TP53BP2, TP53I3, TP53RK, TP63, TP73, TPD52L3, TPM1, TPP2, TPSB2, TPSD1, TPST1, TPX2, TRAFD1, TRAPPC12, TREML4, TREX1, TREX2, TRH, TRIAP1, TRIM14, TRIM16, TRIM29, TRIM4, TRIM49, TRIM49B, TRIM49C, TRIM49D2, TRIM51, TRIM64, TRIML2, TRMO, TRMT10A, TRMT10B, TRMT10C, TRMT11, TRMT13, TRMT1L, TRMT2A, TRMT2B, TRMT44, TRMT5, TRMT61A, TRMT9B, TRMU, TRNT1, TRO, TRPT1, TRRAP, TRUB1, TRUB2, TSEN2, TSEN34, TSFM, TSHB, TSKS, TSKU, TSN, TSPO2, TSSK2, TSSK3, TSSK4, TSSK6, TSTD2, TTBK1, TTBK2, TTC9B, TTL, TTLL1, TTLL11, TTLL2, TTLL3, TTLL4, TTLL5, TTLL6, TTLL7, TTLL9, TUBA3D, TUBA3E, TUBA4B, TUBAL3, TUBB8, TUBB8B, TUBG2, TUBGCP3, TUBGCP6, TUFT1, TULP1, TULP2, TULP3, TUSC2, TUT1, TUT4, TUT7, TWF2, TWNK, TWSG1, TXNDC16, TXNDC2, TXNDC5, TXNDC8, TXNDC9, TXNL1, TXNL4A, TYSND1, TYW1, TYW2, TYW3, TYW5, UBA52, UBALD1, UBALD2, UBAP2L, UBASH3A, UBASH3B, UBE2N, UBIAD1, UBL4A, UBL4B, UBLCP1, UBQLN3, UBQLNL, UBTD1, UBTD2, UBXN10, UBXN11, UCMA, UCN, UCN2, UCN3, UHMK1, ULK4, UPF1, UQCC3, UQCC6, USB1, USP17L1, USP17L2, USP17L3, USP17L5, UTP11, UTS2, UTS2B, VAPA, VAPB, VASH1, VAT1, VAT1L, VAV3, VEGFD, VGF, VIP, VIT, VMO1, VN1R2, VN1R5, VPREB1, VPS29, VRK1, VRK3, VSTM2A, VWA1, VWA2, VWA3A, VWA3B, VWA5A, VWA5B1, VWA7, VWA8, VWC2, VWC2L, VWCE, VWDE, WDR1, WFDC1, WFDC10A, WFDC10B, WFDC11, WFDC12, WFDC13, WFDC2, WFDC3, WFDC5, WFDC6, WFDC8, WFDC9, WFIKKN1, WFIKKN2, WHR1, WIF1, WNK2, WNK3, WNK4, WNT10A, WNT10B, WNT16, WNT2, WNT2B, WNT3, WNT8B, WNT9A, WNT9B, WRNIP1, XCL1, XCL2, XPNPEP1, XPNPEP3, XPO5, XPO6, XPO7, XPOT, XRCC5, XRN1, XRN2, XXYLT1, YAF2, YKT6, YPEL2, YWHAG, ZAR1, ZAR1L, ZC2HC1A, ZC2HC1B, ZC3H12B, ZC3H12C, ZC3H12D, ZDHHC1, ZDHHC12, ZDHHC14, ZDHHC15, ZDHHC16, ZDHHC17, ZDHHC18, ZDHHC19, ZDHHC2, ZDHHC20, ZDHHC21, ZDHHC22, ZDHHC24, ZDHHC4, ZDHHC6, ZDHHC7, ZDHHC8, ZDHHC9, ZER1, ZFAND2B, ZFAND4, ZG16, ZG16B, ZNF185, ZNF367, ZPBP, ZPBP2, ZRANB2, ZRANB3, ZYX

Column: 41587_2024_2512_MOESM4_ESM.xlsx-B2_signaling-ensembl_gene_id
Genes (1274): ABCC1, ABCC4, ABL1, ABL2, ACACA, ACACB, ACER1, ACER2, ACOX1, ACOX3, ACTG1, ACVR1, ACVR1B, ACVR1C, ACVR2A, ACVR2B, ADAM17, ADCY10, ADCY2, ADCY3, ADCY4, ADCY5, ADCY6, ADCY7, ADCY9, ADCYAP1R1, ADIPOQ, ADIPOR1, ADIPOR2, ADORA1, ADORA2A, ADORA2B, ADRA1A, ADRA1B, ADRA1D, ADRA2A, ADRA2B, ADRA2C, ADRB1, ADRB2, ADRB3, AFP, AGAP2, AGTR1, AKT1S1, AKT2, AKT3, ALDOA, AMHR2, ANGPT1, ANGPT2, ANGPT4, APBB1IP, APC, APC2, APH1A, APH1B, ARAF, ARAP3, AREG, ARF6, ASAH1, ASAH2, ATG12, ATP1A1, ATP1A2, ATP1A3, ATP1A4, ATP1B1, ATP1B2, ATP1B3, ATP1B4, ATP2A1, ATP2A2, ATP2A3, ATP2B1, ATP2B2, ATP2B3, ATP2B4, AVPR1A, AVPR1B, AXIN1, AXIN2, BAD, BAG4, BAMBI, BAX, BBC3, BCAR1, BCL2, BCL2A1, BCL2L1, BCL2L11, BDKRB1, BDKRB2, BDNF, BID, BIRC3, BIRC5, BLNK, BMP4, BMP5, BMP6, BMP8A, BMP8B, BMPR1B, BMPR2, BNIP3, BPNT2, BRAF, BRAP, BTC, CAB39, CAB39L, CACNA1A, CACNA1B, CACNA1C, CACNA1D, CACNA1E, CACNA1F, CACNA1G, CACNA1H, CACNA1I, CACNA1S, CACNA2D1, CACNA2D2, CACNA2D3, CACNA2D4, CACNB1, CACNB2, CACNB3, CACNB4, CACNG1, CACNG2, CACNG3, CACNG4, CACNG5, CACNG6, CACNG7, CACNG8, CACYBP, CALM1, CALM2, CALM3, CALML3, CALML5, CALML6, CAMK2B, CAMK2D, CAMK2G, CAMKK1, CAMKK2, CASP10, CASP3, CASP7, CASP8, CASP9, CBLB, CBLC, CCKAR, CCKBR, CCL13, CCL19, CCL2, CCL20, CCL21, CCL4, CCL4L2, CCL7, CCN2, CCNA1, CCNA2, CCNB2, CCNB3, CCND2, CCND3, CCNE2, CCNG2, CD14, CD19, CD38, CDC25B, CDC37, CDC42, CDH1, CDIPT, CDK4, CDK6, CDKN1B, CDS1, CDS2, CER1, CERS1, CFTR, CHAD, CHRD, CHRFAM7A, CHRM1, CHRM2, CHRM3, CHRM5, CHRNA7, CLCF1, CNGA1, CNGA2, CNGA3, CNGA4, CNGB1, CNGB3, CNR1, CNTF, CNTFR, COL11A1, COL11A2, COL1A1, COL1A2, COL24A1, COL27A1, COL2A1, COL3A1, COL4A1, COL4A2, COL4A3, COL4A4, COL4A5, COL4A6, COL5A1, COL5A2, COL5A3, COL6A1, COL6A2, COL6A3, COL6A5, COL6A6, COMP, CPT1A, CPT1B, CPT1C, CRB1, CRB2, CRK, CRKL, CRLF2, CSF1, CSF1R, CSF2, CSF2RB, CSF3R, CSH1, CSH2, CSNK1A1, CSNK1A1L, CSNK1D, CSNK1E, CSNK1G1, CSNK1G2, CSNK1G3, CSNK2A2, CTF1, CTNNA1, CTNNA2, CTNNA3, CTNND1, CTSD, CUL1, CUL2, CXCL1, CXCL10, CXCL12, CXCL2, CXCL3, CXCL5, CXCL8, CYBB, CYSLTR1, CYSLTR2, DAAM1, DAAM2, DCN, DDIT4, DEGS1, DEGS2, DGKA, DGKB, DGKD, DGKE, DGKG, DGKH, DGKI, DGKK, DGKZ, DHH, DKK1, DKK2, DKK4, DLG1, DLG2, DLG3, DLG4, DLL1, DLL3, DLL4, DNM1L, DOCK4, DRD1, DRD2, DRD5, DTX3, DTX4, DUSP1, DUSP10, DUSP16, DUSP2, DUSP3, DUSP4, DUSP5, DUSP6, DUSP7, DUSP8, DUSP9, DVL3, EDNRA, EDNRB, EEF2, EEF2K, EFNA1, EFNA2, EFNA3, EFNA4, EFNA5, EGF, EGFR, EGLN3, EIF4B, EIF4E, EIF4E1B, EIF4E2, EIF4EBP1, ELAVL1, ELOB, ELOC, ENO2, ENO3, EPHA2, EPO, EPOR, ERBB2, ERBB3, ERBB4, EREG, EXOC2, F2R, F2RL3, FADD, FARP2, FAS, FASLG, FASN, FBP1, FBP2, FBXO25, FBXO32, FBXW11, FCER1A, FCER1G, FFAR2, FGF1, FGF10, FGF11, FGF12, FGF13, FGF14, FGF16, FGF17, FGF18, FGF19, FGF20, FGF21, FGF22, FGF23, FGF3, FGF4, FGF5, FGF6, FGF7, FGF8, FGF9, FGFR1, FGFR2, FGFR3, FGFR4, FLNB, FLNC, FLT1, FLT4, FPR1, FRAT1, FRAT2, FRMD1, FRMD6, FSHB, FST, FXYD1, FXYD2, FYB1, FYN, FZD10, FZD3, FZD5, FZD7, FZD8, FZD9, G6PC1, G6PC2, G6PC3, GAB1, GAB2, GABARAP, GABARAPL1, GABARAPL2, GABBR1, GABBR2, GAPDH, GAS1, GDF5, GDF6, GDF7, GH1, GH2, GHR, GHRL, GHSR, GIPR, GLP1R, GNA11, GNA12, GNA13, GNA14, GNA15, GNAI1, GNAI2, GNAI3, GNAL, GNAO1, GNAQ, GNAS, GNB1, GNB2, GNB3, GNB4, GNB5, GNG10, GNG11, GNG12, GNG13, GNG2, GNG3, GNG4, GNG5, GNG7, GNG8, GNGT1, GNGT2, GPC4, GPR119, GRB2, GRIA1, GRIA2, GRIA3, GRIA4, GRIN1, GRIN2A, GRIN2B, GRIN2C, GRIN2D, GRIN3A, GRIN3B, GRM1, GRM5, GRPR, GSK3B, GUCY1A1, GUCY1A2, GUCY1B1, GYS1, GYS2, HBEGF, HCAR1, HCAR2, HCAR3, HCN2, HCN4, HGF, HHIP, HK1, HK2, HK3, HKDC1, HMGCR, HOMER1, HOMER2, HOMER3, HRAS, HRH1, HRH2, HSP90AA1, HSP90AB1, HSP90B1, HSPA1A, HSPA1B, HSPA1L, HSPA2, HSPA6, HSPA8, HSPB1, HTR1A, HTR1B, HTR1D, HTR1E, HTR1F, HTR2A, HTR2B, HTR2C, HTR4, HTR6, HTR7, IBSP, IFNA1, IFNA10, IFNA13, IFNA14, IFNA16, IFNA17, IFNA2, IFNA21, IFNA4, IFNA5, IFNA6, IFNA7, IFNA8, IFNAR1, IFNAR2, IFNB1, IFNE, IFNG, IFNGR1, IFNGR2, IFNK, IFNL1, IFNL2, IFNL3, IFNLR1, IFNW1, IGF1, IGF1R, IHH, IL10RA, IL10RB, IL11, IL11RA, IL12A, IL12B, IL12RB1, IL12RB2, IL13, IL13RA1, IL13RA2, IL15, IL15RA, IL19, IL1A, IL1R1, IL1R2, IL2, IL20, IL20RA, IL20RB, IL21, IL21R, IL22, IL22RA1, IL22RA2, IL23A, IL23R, IL24, IL26, IL2RA, IL2RB, IL2RG, IL3, IL3RA, IL4, IL4R, IL5RA, IL6R, IL6ST, IL7, IL7R, IL9, IL9R, IMPA1, IMPA2, INHBA, INHBB, INHBC, INHBE, INPP1, INPP4A, INPP4B, INPP5A, INPP5B, INPP5D, INPP5E, INPP5J, INPP5K, INPPL1, INSR, IP6K1, IP6K2, IP6K3, IPMK, IPPK, IRAG1, IRAK4, IRS1, IRS2, IRS4, ITGA1, ITGA10, ITGA11, ITGA2, ITGA2B, ITGA3, ITGA4, ITGA5, ITGA6, ITGA7, ITGA8, ITGA9, ITGAL, ITGAM, ITGAV, ITGB1, ITGB3, ITGB4, ITGB5, ITGB6, ITGB7, ITGB8, ITPK1, ITPKA, ITPKB, ITPKC, ITPR1, ITPR2, ITPR3, JAG1, JAG2, JAK1, JAK3, JMJD7-PLA2G4B, KCNJ8, KCNMA1, KCNMB1, KCNMB2, KCNMB3, KCNMB4, KCNU1, KDR, KITLG, KRIT1, KSR1, KSR2, LAMA1, LAMA2, LAMA3, LAMA4, LAMA5, LAMB1, LAMB2, LAMB3, LAMB4, LAMC1, LAMC2, LAMC3, LAMTOR3, LAT, LATS1, LATS2, LBP, LCK, LCP2, LDHA, LEFTY1, LEFTY2, LEP, LEPR, LFNG, LHCGR, LIFR, LIPE, LLGL1, LLGL2, LPAR1, LPAR2, LPAR3, LPAR4, LPAR6, LRP2, LRP5, LTA, LTB, LTB4R2, LTBP1, LTBR, LY96, LYN, MAGI1, MAGI2, MAGI3, MAP2K1, MAP2K2, MAP2K3, MAP2K4, MAP2K6, MAP2K7, MAP3K1, MAP3K11, MAP3K14, MAP3K2, MAP3K3, MAP3K4, MAP3K5, MAP3K6, MAP3K8, MAP4K1, MAP4K2, MAP4K3, MAP4K4, MAPK12, MAPK13, MAPK7, MAPK8IP2, MAPK8IP3, MAPKAPK2, MAPKAPK3, MAPKAPK5, MAPT, MC2R, MCL1, MET, MFNG, MKNK1, MKNK2, MLKL, MLST8, MLYCD, MMP3, MMP7, MMP9, MOB1A, MOB1B, MOS, MRAS, MS4A2, MTCP1, MTM1, MTMR1, MTMR14, MTMR2, MTMR3, MTMR4, MTMR6, MTMR7, MTMR8, MTOR, MYH7, MYL9, MYLK, MYLK2, MYLK3, MYLK4, NCK1, NCK2, NCSTN, NF1, NF2, NGF, NGFR, NKD1, NKD2, NLK, NOG, NOS2, NOS3, NOTCH4, NOX1, NOX3, NPPA, NPPB, NPR1, NPR2, NPY, NPY1R, NRAS, NRG2, NRG3, NRG4, NSMAF, NTF3, NTF4, NTRK2, NTSR1, NUMB, NUMBL, OCRL, OR10A6, OR10G2, OR10X1, OR11H12, OR11H2, OR13A1, OR1D5, OR2S2, OR4C13, OR4C45, OR4D2, OR4E1, OR51B2, OR51G1, OR52B2, OR52E5, OR5M1, OR5M11, OR6J1, OR6Q1, OR8G5, OR9A4, ORAI1, ORAI2, ORAI3, OSM, OSMR, OXTR, P2RX1, P2RX2, P2RX3, P2RX4, P2RX5, P2RX6, P2RX7, P2RY1, PAK1, PAK3, PAK4, PAK5, PALS1, PARD3, PARD6A, PARD6B, PARD6G, PATJ, PCK1, PCK2, PDE1A, PDE1B, PDE1C, PDE2A, PDE3A, PDE3B, PDE4A, PDE4B, PDE4C, PDE4D, PDE5A, PDGFA, PDGFB, PDGFC, PDGFD, PDGFRA, PDGFRB, PDHA1, PDHA2, PDHB, PDK1, PDPK1, PFKFB1, PFKFB2, PFKFB3, PFKFB4, PFKL, PFKM, PFKP, PFN1, PFN2, PFN3, PFN4, PGAM5, PGF, PGK1, PHKA1, PHKA2, PHKB, PHKG1, PHKG2, PHLPP1, PHLPP2, PI4K2A, PI4K2B, PI4KA, PI4KB, PIK3AP1, PIK3C2A, PIK3C2B, PIK3C2G, PIK3C3, PIK3CA, PIK3CB, PIK3CD, PIK3CG, PIK3R1, PIK3R2, PIK3R3, PIK3R5, PIKFYVE, PIP4K2A, PIP4K2B, PIP4K2C, PIP4P1, PIP4P2, PIP5K1A, PIP5K1B, PIP5K1C, PKN2, PKN3, PLA1A, PLA2G12A, PLA2G12B, PLA2G2A, PLA2G2C, PLA2G2D, PLA2G2E, PLA2G2F, PLA2G3, PLA2G4A, PLA2G4C, PLA2G4D, PLA2G4E, PLA2G4F, PLA2G5, PLA2G6, PLAAT3, PLAU, PLCB1, PLCB2, PLCB3, PLCB4, PLCD1, PLCD3, PLCD4, PLCE1, PLCG1, PLCG2, PLCZ1, PLD1, PLD2, PLK1, PLK2, PLK3, PLK4, PLN, PORCN, PPIF, PPIP5K1, PPIP5K2, PPM1A, PPM1B, PPP1CA, PPP1CB, PPP1CC, PPP1R12A, PPP1R1B, PPP2CA, PPP2CB, PPP2R1A, PPP2R1B, PPP2R2A, PPP2R2B, PPP2R2C, PPP2R2D, PPP2R3A, PPP2R3B, PPP2R3C, PPP2R5A, PPP2R5C, PPP2R5D, PPP2R5E, PPP3CB, PPP3CC, PPP3R1, PPP3R2, PRICKLE1, PRICKLE2, PRKAB1, PRKAB2, PRKACA, PRKACB, PRKACG, PRKAG1, PRKAG2, PRKAG3, PRKCE, PRKCG, PRKD3, PRKG1, PRKG2, PRL, PRLR, PSEN1, PSEN2, PSENEN, PTAFR, PTCH2, PTCRA, PTGER1, PTGER2, PTGER3, PTGFR, PTGS2, PTK2, PTK2B, PTPN11, PTPN5, PTPN6, PTPN7, PTPRR, RAB10, RAB11B, RAB14, RAB23, RAB2A, RAB5A, RAB5B, RAB5C, RAB8A, RAC1, RAC2, RAC3, RALA, RALB, RALBP1, RALGDS, RAP1A, RAP1B, RAP1GAP, RAPGEF1, RAPGEF2, RAPGEF3, RAPGEF4, RAPGEF5, RAPGEF6, RASA1, RASA2, RASA3, RASA4, RASA4B, RASAL1, RASAL2, RASAL3, RASGRF1, RASGRF2, RASGRP1, RASGRP2, RASGRP3, RASGRP4, RASSF1, RASSF5, RASSF6, RFNG, RGL1, RGL2, RGS14, RGS2, RHEB, RHOA, RICTOR, RIN1, ROCK1, ROCK2, RPS6, RPS6KA1, RPS6KA2, RPS6KA6, RPS6KB1, RPS6KB2, RRAGA, RRAGB, RRAGC, RRAGD, RRAS, RRAS2, RYR1, RYR2, RYR3, S1PR1, S1PR2, S1PR3, S1PR4, S1PR5, SCD, SCD5, SCRIB, SELE, SFRP1, SFRP2, SGK2, SGK3, SGMS1, SGMS2, SGPL1, SGPP1, SGPP2, SH2D2A, SHC1, SHC2, SHC3, SHC4, SIPA1L1, SIPA1L2, SIPA1L3, SKAP1, SKP2, SLC25A31, SLC25A4, SLC25A5, SLC25A6, SLC2A1, SLC2A4, SLC8A1, SLC8A2, SLC8A3, SLC9A1, SMPD1, SMPD2, SMURF1, SMURF2, SOCS1, SOCS2, SOCS3, SOCS4, SOCS5, SOCS7, SOS1, SOS2, SOST, SPHK2, SPP1, SPRED1, SPRED2, SPRED3, SPRY1, SPRY2, SPRY4, SPTLC1, SPTLC2, SPTLC3, SSTR1, SSTR2, SSTR5, STAM, STAM2, STIM1, STIM2, STK11, STMN1, STRADA, STRADB, SUCNR1, SYNGAP1, SYNJ1, SYNJ2, TACR1, TACR2, TACR3, TAOK1, TAOK2, TAOK3, TBC1D1, TBK1, TBL1Y, TBXA2R, TCL1A, TCL1B, TEK, TF, TFRC, TGFA, TGFB2, TGFB3, TGFBR1, TGFBR2, THBS1, THBS2, THBS3, THBS4, THEM4, THPO, TIAM1, TICAM2, TIMP1, TLN1, TLN2, TNC, TNFRSF13C, TNFRSF1A, TNFRSF1B, TNFSF10, TNFSF13B, TNFSF14, TNN, TNNC1, TNNC2, TNNI3, TNR, TNXB, TPTEP2-CSNK1E, TRHR, TRPC6, TSC1, TSC2, TSHR, TSLP, TYK2, ULK1, ULK2, ULK3, VANGL1, VANGL2, VASP, VAV1, VAV2, VAV3, VCAM1, VDAC1, VDAC2, VDAC3, VEGFB, VEGFC, VEGFD, VHL, VIPR2, VTN, VWF, WIF1, WNT10A, WNT11, WNT16, WNT2B, WNT3, WNT5B, WNT6, WNT7A, WNT7B, WNT8A, WNT8B, WNT9A, WNT9B, XIAP, YWHAB, YWHAE, YWHAG, YWHAH, YWHAZ, ZAP70
